Paper: PMC11676363
Gene lists read by software from the paper's tables and supplementary files (Rummagene). Names were converted to human gene symbols, whatever the organism studied; row order is not kept.

Column: life-14-01688.nxml-Table_1-Aquaporin
Genes (13): AQP8 AQP9 MIP AQP2 AQP12A AQP10 AQP3 AQP1 AQP7 AQP5 AQP11 AQP4 AQP6
